Paper: PMC6615986
Source: Rummagene, which extracts columns of genes from supplementary tables. Genes are given as human symbols even where the study used another organism, and not in the table's order.

Column: v1.xml-Table_1-Transcript
Genes (8): BMP2 SLC39A13 COL1A2 SLC39A1 GAPDH SLC30A7 RUNX2 BGLAP
